Gene lists read by software from the paper's tables and supplementary files (Rummagene). Names were converted to human gene symbols, whatever the organism studied; row order is not kept.

Genes (79): AATF, ACACA, ANK3, ARB2A, ARHGAP28, ASCC3, ASRGL1, ATP13A5, ATP9B, BDH2, C2CD5, CADM2, CAMK1D, CCDC102B, CCSER2, CLUL1, CNTNAP5, COL11A1, COL25A1, CPT1A, DCBLD2, DKK2, DOCK1, DOK6, EFCAB11, EPB41L3, EXOC6B, FANK1, FBXL20, FOXN3, GABRB1, GSTCD, HDAC4, HNF1B, IGHMBP2, INSR, KLHL14, KLHL28, LAMA1, LRRC8A, MAN1A1, MAP3K4, MCM9, MSANTD3, NLRP13, NPNT, NRG3, NRXN3, NXPH1, OPCML, PACS1, PCSK1, PHACTR2, PIEZO2, PPP6R3, PRELID3A, PRIM2, PRKG1, PTPRM, RAPGEF4, RBM47, RGS7, RNMT, SGSM1, SH2D4B, SHLD2, SMIM38, SOX8, SPATA17, SPIRE1, STXBP3, TACR3, WDR19, WDR64, ZMIZ1, ZMYM6, ZNF25, ZNF804A, ZPLD1
Column: AGE-56-0-s001.docx-0-Gene_symbol

Genes (187): ACTR8, ADCY2, ADD3, ADGRB3, AFG1L, AKAP12, ANKFN1, ANKRD50, ANKRD55, ARHGAP24, ARHGAP28, ARL15, ATG5, BBOX1, BCKDHB, BDKRB2, BMAL2, CADM2, CADPS2, CAND1, CARMIL1, CCDC172, CCDC6, CCDC7, CCDC73, CCSER2, CDYL, CENPN, CEP112, CFAP20DC, CFAP36, CHDH, CHRM3, CILK1, CNKSR3, CNTNAP4, COBL, CRADD, CREB5, CTDSPL, CTNNA1, CTNNA2, CTNNA3, DCBLD2, DENND1A, DENND5A, DISC1, DLGAP5, DMGDH, DNER, DPP10, DTNBP1, EFCAB14, EHF, ELF1, ELP2, EML1, EML2, ENPP3, EPB41L4A, ERBB2, EXOC4, F2, FAM135B, FAM78B, FBN2, FERMT2, FGGY, FIG4, FOXN3, FRMD5, GALNT14, GRIA4, GRK3, GRM7, HCN1, HIVEP1, HMCN2, HSD17B4, HSPA12A, IMMP2L, JARID2, JMJD1C, KATNBL1, KCND2, KIAA1549L, KIF26B, KLF12, LCLAT1, LINGO2, LRFN5, LRP12, LRP1B, LRPPRC, MAGI2, MAP3K5, MFN1, MGAT4C, MIGA1, MMEL1, MTPN, MYO16, MYO18B, MYO3A, NAALADL2, NBEAL1, NCKAP5L, NCS1, NRG3, NRXN3, OPRM1, ORC5, OTUD7A, PALM2AKAP2, PARN, PARP8, PATJ, PBX4, PCDH15, PEAK1, PGK2, PGM2, PGPEP1L, PHLPP1, PIBF1, PLD5, PLEKHG7, PLXNC1, POLE, PPM1H, PPM1L, PPP1R1C, PPP1R8, PRKG1, PRR16, PSMB1, PSMD3, PTPN13, RAB3C, RALYL, RBKS, RC3H1, RIN2, RUSF1, RYR3, SCARA3, SCG3, SEMA4B, SERPINE2, SESTD1, SHCBP1L, SHTN1, SIPA1L1, SIPA1L2, SLC14A2, SLC16A9, SLC22A23, SLC35B4, SLCO3A1, SMG1, SORCS1, SOX6, SPATS2, SPATS2L, SPESP1, SRRM3, ST8SIA2, STK35, SYT9, TBP, TENM3, TGFB2, TMEM135, TOM1L1, TOX, TRIM66, TRIO, TRPM7, UNC13C, VAV2, VPS37C, WDFY3, WT1, ZMYM6, ZNF804A, ZNF846, ZYG11A
Column: AGE-56-0-s002.docx-0-Gene_symbol

Paper: PMC12445261
